Paper: PMC5845532
Source: Rummagene, which extracts columns of genes from supplementary tables. Genes are given as human symbols even where the study used another organism, and not in the table's order.

Column: Table_4.DOCX-0-GENCODE_genes; fendo-09-00075.nxml--Closest_genes_or_genes
Caption: Click here for additional data file
Genes (11): DNAH3, ENTPD5, EXOC3L2, FAM161B, PTGR2, RGS20, SELENOO, SESTD1, TMC6, TNRC6C, ZNF410

Column: fendo-09-00075.nxml--Gene
Caption: 0.05 from VEGAS2 analysis. Genes of TNRC6C-AS1, ZNF410, TNRC6C, FAM161B, PTGR2, SESTD1, RGS20, ENTPD5, EXOC**3**  The top 20 genes from Versatile Gene-based Association Study-2 gene-based analysis showing the strongest association with serum uric acid levelGPR151TNRC6C-AS1aZNF410aTNRC6CaJMYFAM161BaHOMER1SLCO1B3PTGR2aC10orf32-ASMTLAMC3COQ6AS3MTCDRT4RFX5NANOS1EFNB3MYOZ1EIF3AEML2
Genes (14): AS3MT, CDRT4, COQ6, EFNB3, EIF3A, EML2, GPR151, HOMER1, JMY, LAMC3, MYOZ1, NANOS1, RFX5, SLCO1B3
